Paper: PMC10339346
Gene lists read by software from the paper's tables and supplementary files (Rummagene). Names were converted to human gene symbols, whatever the organism studied; row order is not kept.

Column: DataSheet_1.csv--ID
Caption: analysis stabilized gene contraction, and 11 genes were identified ( Figures 3A, B and **Supplementary Table 1**)  Click here for additional data file
Genes (11): B3GNT2 SLBP ARID1B NCAPD3 TUBGCP5 RBM41 RABGAP1 RBMXL1 TMEM167A MPHOSPH10 TMEM67
